Paper: PMC10330572
Source: Rummagene, which extracts columns of genes from supplementary tables. Genes are given as human symbols even where the study used another organism, and not in the table's order.

Column: v319.xml-Table_1-Marker
Genes (23): CD164, CD19, CD34, CD36, CD38, CD7, CD93, CLEC9A, CSF2RB, CSF3R, FLT3, GYPA, IL3RA, ITGA2B, ITGA6, KIT, MME, MPL, PTPRC, SLC4A1, TFRC, THY1, VNN2
